Paper: PMC5292791
Source: Rummagene, which extracts columns of genes from supplementary tables. Genes are given as human symbols even where the study used another organism, and not in the table's order.

Column: 12864_2017_3519_MOESM6_ESM.xlsx-Sheet1-Supplementary_Table_S2_-Ranked_genes_contributing_greater_than_two_standard_deviations_to_ensemble_classifier
Genes (138): CCND1, WNK2, SRP54, GPT, CDH26, CNIH3, GYPC, AHSA1, LIN52, ZC3H8, HMGA2, EML6, HOXB13, PTPRM, PARP3, EPHA3, EOMES, CTCFL, CNTNAP3, SP5, FRMD7, NXPH2, PEG10, BDNF, PRMT5, SPHKAP, NFAT5, NFKBIB, PHLDB3, GPR20, LRRTM1, PROC, DUOXA2, H2BC12, RSL1D1, SHISA3, BEND4, MRPS9, UNC45B, TMTC2, LAX1, GCSH, JPH1, CDC14B, ATF5, ADAMTS17, SLC35E2B, LIPH, DAB1, NEGR1, QPRT, PLD5, SLIT3, IGF2BP2, ETV5, SYT9, GABRB3, H2BC26, TMEM114, KLRF1, SLC5A5, PON1, CNGA1, SLC18A2, SAMD5, CHRND, IL1RAPL1, PLPP3, EVPL, UCHL5, CCKBR, HUS1B, RAB38, PCDHB2, CRTAP, NGDN, NHLRC1, TARP, VMA22, HS3ST3B1, PGM5, CDCP2, TMEM143, BCAM, PPEF1, CLCNKA, GPRASP3, PARM1, RSPO2, NUDT9, SP9, MGAT4C, FJX1, CA14, PTHLH, SYDE2, DHDH, LIMCH1, HEXIM2, MMP10, SMAD6, CNKSR3, TAS2R19, PDE6H, HTR6, MYH6, SLC30A6, CAGE1, NRG1, LONRF3, ACOT11, TLK1, KCNK5, OR2A4, TADA2B, PTX4, AMN, FIGNL1, COL8A1, OPA3, SLN, PRCD, PRKCQ, ZRSR2, ADRA1A, TG, PABPC4L, ZNF750, GALK2, IL25, TM4SF20, VWC2, PTCH2, RPL9, TSR2, PIGK, KLF4, ZBTB32

Column: 12864_2017_3519_MOESM6_ESM.xlsx-Sheet1-Unnamed_4
Genes (275): VWA3A, KREMEN2, PNPLA8, EBF4, TOB1, EDNRB, CASP5, GATA1, KLHDC7B, ANKRD29, SPMIP6, PF4, ZNF683, CRPPA, MARVELD2, NSFL1C, AGBL3, NPR2, IFT81, TRIM55, PLAAT4, RET, ADRB2, TMEM232, MYO7B, RASSF4, PRMT8, WDR93, PRSS27, KCNA1, POU6F1, GALNT14, PDLIM5, NKG7, ILDR2, TGM5, ZNF800, C10orf105, HTR5A, CSNK1A1L, TMEM52, HRCT1, CRYBA2, NUDT1, JPH2, SIGLEC10, CUX1, ZP1, CSNK1G3, FAM120C, NEK1, HOXA6, FAM162B, CD19, SERPINC1, ZNF438, TOGARAM2, KCNH2, MDFI, SPEF1, RAB17, CDH6, SLC16A12, PRSS37, MAK, AIM2, CCDC73, RUFY4, PPIL6, USH1C, ADCY4, TMPRSS13, PRND, CNOT6L, VCF2, CHMP6, ZIC2, PSORS1C2, IQUB, TXNIP, FBXW12, ARMC2, LRRC55, GADD45G, SLA2, TMEM31, TRIM22, SLC45A2, SIRPG, ZDHHC19, PXMP2, IL1R2, GP9, UNC13A, MACROH2A1, ICA1L, AQP1, MARCKS, TRIM74, FANCB, CFAP77, SH2D7, GPR39, DDC, CSF1, SH3BP2, CEACAM4, TMEM156, TSPAN33, ARL15, GPX3, CRYBB1, BTBD19, EMX2, BPGM, LMOD2, TNFSF8, CRADD, H2AZ2, CPA2, DHX29, LRRC43, FAM53A, CYP3A43, TKTL1, GOLM1, CHIT1, PRDM16, MYL4, GDF9, C20orf203, CC2D2B, FADS2, SLC30A10, AKNAD1, MMP25, HLA-DOB, ZNF879, TGM1, RAD9B, TRDMT1, ADISSP, MIP, PPP1R3C, SULT1B1, SLC6A12, RAB3C, CPSF4, TEKT1, SH2D4B, SPATA46, SOCS2, CYP21A2, ARRDC4, THEM5, NAALADL2, HMGCR, DENND1B, SNAI3, ZNF157, GALNT8, CLDN14, MAB21L2, VHLL, S100A1, CXXC4, HDHD5, TTN, ADAM28, RAC1, DYNLRB2, NOX1, MT1A, SV2C, FOXO1, SAP30L, GSX1, SULF2, GPRIN1, SMARCB1, C6orf132, BCL2L14, SECTM1, UFSP1, SYNC, PLCH1, FBXO39, INTS15, C6orf118, CCDC81, PIK3R6, SNX31, BID, CA4, IQCH, RGS9, UPP2, ADAM33, FFAR3, GLIPR1L2, RASGEF1C, RIPOR2, CABCOCO1, GJD4, THAP2, MIOS, LRATD2, NIPAL4, ALDH1L2, CARD10, TDRD1, MPL, CD8B, MBOAT4, RGS16, HCRTR1, ILDR1, HLA-C, DAPK1, VEPH1, FAM89B, AOAH, HORMAD2, ELN, EPHA5, SEMA4B, SLFN12L, EDN2, HSPA1L, EBI3, PKD2L2, MYCBPAP, EFCAB5, VWCE, UPK2, SYCP2L, CDH1, BTLA, CD300LF, RXRG, DUSP18, KCNQ4, CSTA, ADAMTS6, SAMTOR, C1QTNF2, APOL1, THSD7A, GLIPR1L1, DPYSL4, PRAP1, PRR15, ZNF880, LGALS4, MPND, ASAH2, DNAH5, RGR, SGCA, TMSB15B, BTBD18, ENPP3, GPR45, RIC8B, PTPRO, SLC38A11, GZMA, CIMIP2C, CFAP65, OVOL1, TMEM163, CFAP251, FAM180A, CCDC163, MMD2
